Gene lists read by software from the paper's tables and supplementary files (Rummagene). Names were converted to human gene symbols, whatever the organism studied; row order is not kept.

Genes (89): MAP1LC3B, AMBRA1, ATG12, IRGM, CDKN2A, BCL2, RB1, RAB24, BECN1, ATG9A, UVRAG, MTOR, BAX, ATG7, HTT, ULK2, APP, PIK3CG, CTSB, EIF2AK3, WIPI1, PIK3R4, ATG5, ATG9B, MAP1LC3A, MAPK14, BAD, RGS19, CTSD, INS, CXCR4, ATG16L1, CDKN1B, FAS, AKT1, DRAM2, HDAC6, DAPK1, IGF1, HSPA8, HSP90AA1, HPRT1, SQSTM1, B2M, HDAC1, TGFB1, RPS6KB1, PRKAA1, ULK1, TP53, TGM2, NPC1, ATG4B, GABARAP, BNIP3, GABARAPL2, SNCA, BID, ACTB, IFNG, ESR1, TNF, PIK3C3, ATG16L2, GABARAPL1, MAPK8, LAMP1, BCL2L1, EIF4G1, NFKB1, ATG4C, CASP8, PTEN, ATG3, ATG10, TMEM74, HGS, CTSS, RPLP0, TNFSF10, GAPDH, ATG4A, CASP3, FADD, GAA, BAK1, DRAM1, CLN3, ATG4D
Column: KAUP_A_1816664_SM0487.xlsx-Sheet1-Unnamed_3
Caption: Supplemental Material  Click here for additional data file

Paper: PMC8143216
